Paper: PMC11262808
Source: Rummagene, which extracts columns of genes from supplementary tables. Genes are given as human symbols even where the study used another organism, and not in the table's order.

Column: bbae346.nxml-Table_1-Family; bbae346.nxml-Table_2-Family
Genes (10): ATP5PF, F10, F11, F12, F2, F3, F5, F7, F8, F9
